Source: Rummagene, which extracts columns of genes from supplementary tables. Genes are given as human symbols even where the study used another organism, and not in the table's order.

Genes (24): APC, ARID1A, ATM, ATR, BRAF, BRCA1, CDK12, CDK6, CDKN2A, CTNNB1, CUL1, ERCC4, ERG, FBXW7, FOXA1, KMT2C, MLH1, PIK3CB, RAD51B, RB1, RYBP, SPOP, TP53, ZFHX3
Column: can-22-1123_supplementary_table_3_suppst3.xlsx-ct-fraction_estimation-GENE
Caption: Click here for additional data file

Genes (29): AKT1, AKT2, APC, AR, ATM, BRCA1, BRCA2, CCND1, CDK12, CHD1, CLU, CTNNB1, FOXA1, KMT2C, KMT2D, MDM2, MLH1, MSH2, MSH6, MYC, NCOA2, NKX3-1, PIK3CA, PTEN, RB1, SPOP, TMPRSS2, TP53, ZFHX3
Column: can-22-1123_supplementary_table_3_suppst3.xlsx-called_somatic_alterations-GENE
Caption: Click here for additional data file

Paper: PMC9627125
